Paper: PMC10243915 (part 10 of 17)
Source: Rummagene, which extracts columns of genes from supplementary tables. Genes are given as human symbols even where the study used another organism, and not in the table's order.

Column: uxad037_suppl_supplementary_table_s1a.pdf-12-KIT
Caption: the pSS group compared with the control group, which are shown in Fig. 1A, **Supplementary Table S1**  Click here for additional data file
Genes (33): ZDHHC11, TLE2, TXK, NCALD, COL6A1, NOP53, GNL1, CACUL1, TMEM204, FOXN3, CENPW, ALPL, ERGIC3, CIRBP, FZD3, DHRS7, REPIN1, PTTG1, SPPL2A, ZNF407, RPS14, AKR1B1, BLCAP, NUSAP1, TCN2, EXOSC9, H2BC21, UXT, ASF1B, IER5L, ARF5, CDC45, CALHM6

Column: uxad037_suppl_supplementary_table_s1a.pdf-13-LOC730387
Caption: the pSS group compared with the control group, which are shown in Fig. 1A, **Supplementary Table S1**  Click here for additional data file
Genes (34): CTDSP2, LINGO2, CLIC3, H2BC5, NDRG2, TCEA2, MAP1LC3B2, PKNOX1, NOG, CUL1, RPS8, ST3GAL5, MRPL44, DDB1, TWF2, POLB, PTGDS, HNRNPLL, LTBP3, PLB1, MUC1, GSK3B, CDCA7, CBY1, STT3A, RXRB, GMNN, RBM4B, SESN1, B9D2, SMS, SLC26A8, MFNG, KLF4

Column: uxad037_suppl_supplementary_table_s1a.pdf-14-LOC100129553
Caption: the pSS group compared with the control group, which are shown in Fig. 1A, **Supplementary Table S1**  Click here for additional data file
Genes (30): PCNA, CDCA5, CD36, PSMB4, XRN2, UBE2C, CTRL, NR3C2, RBM15B, AKT1, KLHDC7B, CAMK1D, TCERG1, MR1, LGALS9, PBDC1, CDC20, BCL11B, MRPL18, MDK, ZNF684, INTS12, PABPC4, CHST14, VEGFB, HOOK1, SLC26A11, CCRL2, ENO2, MRPL39

Column: uxad037_suppl_supplementary_table_s1a.pdf-15-TMEM51
Caption: the pSS group compared with the control group, which are shown in Fig. 1A, **Supplementary Table S1**  Click here for additional data file
Genes (34): ZNF416, COG2, EIF3H, ECI1, IRS2, MECP2, AGAP1, RPL19, PASK, GRM2, ASPM, KDM1A, TMX2, LAG3, NCOA3, NFE2L3, USPL1, AXIN2, NPDC1, SLC25A3, SSB, MIEF1, SLC12A9, RFX5, RPL18, SRGAP2, UBE4B, YAF2, RBM43, SLC25A28, PIK3IP1, SYAP1, SLC1A4, PPM1M

Column: uxad037_suppl_supplementary_table_s1a.pdf-16-JMJD2B
Caption: the pSS group compared with the control group, which are shown in Fig. 1A, **Supplementary Table S1**  Click here for additional data file
Genes (32): PACSIN2, SPG11, DNASE1L3, USP13, ZBTB22, PTPRO, LDB2, CTSF, APOBEC3G, USP4, THBD, CENPN, MS4A7, FHL1, IGF1R, CRKL, RGCC, KLHL36, TOMM22, RPS6KC1, TUFT1, TMEM203, RPS16, TIMM23, CNOT10, TOPORS, APMAP, SUSD1, EXTL3, INTS7, BHLHE41, ERF

Column: uxad037_suppl_supplementary_table_s1a.pdf-17-ZNF622
Caption: the pSS group compared with the control group, which are shown in Fig. 1A, **Supplementary Table S1**  Click here for additional data file
Genes (30): GSN, PPP4C, SRPRB, OR2H1, TUSC2, BRD7, CASS4, PER2, RPL10A, CARNS1, PPP6C, PIP4P1, STOML1, PIK3R1, BCAP31, FAM241B, ARIH2, PI4KB, NIBAN1, AGO4, EIF2S3, SPOP, VPS37C, LILRA6, IDS, KRT81, SCIMP, ZNF211, GIGYF2, CNRIP1

Column: uxad037_suppl_supplementary_table_s1a.pdf-18-CD247
Caption: the pSS group compared with the control group, which are shown in Fig. 1A, **Supplementary Table S1**  Click here for additional data file
Genes (36): ZBTB9, VGLL4, KLHL22, CDKN1A, RAE1, RBM34, SMDT1, RIPK3, APEX1, CIITA, NT5C3A, RNF216, DDX52, SPRYD7, ID3, RAB25, RHOBTB3, HLA-B, ALG5, RNASE2, ZNF467, ZNF792, HLA-DQA1, TYSND1, GLRX2, ZNF707, MARCKSL1, ISCU, EPHX2, ZBTB16, METTL21A, KIAA1191, CEP15, CCNB2, GPA33, MKNK2

Column: uxad037_suppl_supplementary_table_s1a.pdf-19-C15orf24
Caption: the pSS group compared with the control group, which are shown in Fig. 1A, **Supplementary Table S1**  Click here for additional data file
Genes (35): RUBCN, HAUS4, C21orf91, PPP1R13B, EIF3F, STOML2, NRCAM, SLC8B1, KCTD2, TSPOAP1, ARAP2, IDH1, MMADHC, P4HTM, KCTD5, P3H1, CNTNAP1, CTNNBIP1, NUDT12, PKP4, DNAJA1, LILRB4, CDK19, HLA-DPA1, RASSF8, HSPA6, NTNG2, GBP6, RIN2, FCGR2B, FIRRM, CLPP, SMCO4, TUBGCP2, PSMA3

Column: uxad037_suppl_supplementary_table_s1a.pdf-20-TRAPPC6A
Caption: the pSS group compared with the control group, which are shown in Fig. 1A, **Supplementary Table S1**  Click here for additional data file
Genes (29): CDC14B, PSTPIP2, PRDX1, SLC22A23, SORL1, CX3CR1, EMC8, SIRPA, UBE2K, FAS, HNRNPUL1, EMP1, ABCB1, HRH2, IDO1, BAG3, PYGL, KPNA2, ADCY4, DDB2, GLRX, TOMM40L, ZSCAN2, FOXP3, RTTN, CFAP58, FLII, MMP28, KLF12

Column: uxad037_suppl_supplementary_table_s1a.pdf-21-CHMP4A
Caption: the pSS group compared with the control group, which are shown in Fig. 1A, **Supplementary Table S1**  Click here for additional data file
Genes (32): LST1, ANXA2, EIF4G3, RPS5, DUSP19, BTK, RABEPK, LPAR4, IRF2BPL, SAP130, PARM1, MORN3, FERRY3, NPRL2, NT5C3B, HEY2, MAPK1, CD1C, RAB40C, SELL, GAPVD1, MLF2, ANXA4, DPF2, FAM43A, CFB, RIBC2, ZSCAN18, TMT1A, PPP2R1A, FCER1G, SEC14L1

Column: uxad037_suppl_supplementary_table_s1a.pdf-22-SLC35A5
Caption: the pSS group compared with the control group, which are shown in Fig. 1A, **Supplementary Table S1**  Click here for additional data file
Genes (35): NDN, SNU13, DIS3L, RPS9, ELAPOR1, SPECC1L, WSB2, GINS2, CMC2, SIGLEC16, TBCCD1, NXN, CCDC90B, RPS15, CPT1B, SQLE, SERTAD2, EPS15L1, GTPBP2, RPL38, BCS1L, MED22, PEBP1, CYTH1, CDC5L, CRIP2, TCF7, UNG, VHL, GPR68, AGRN, MPL, RBMX, SAP30L, ADHFE1

Column: uxad037_suppl_supplementary_table_s1a.pdf-23-EPHA1
Caption: the pSS group compared with the control group, which are shown in Fig. 1A, **Supplementary Table S1**  Click here for additional data file
Genes (31): SLC30A1, ARHGEF2, CHEK1, FBXO46, ZNF337, FAM53C, CDK11B, SDHAF2, LYRM4, C14orf119, ATG4D, ZC3HAV1, ELAVL1, APBA2, WDR82, NFKBIE, COL4A4, TMEM187, CAMK1G, RUNX2, KMO, MIDN, HADHA, RIMS3, PLEKHA1, ACP2, USP25, IPO4, NMI, CAMK2N1, ARHGAP45

Column: uxad037_suppl_supplementary_table_s1a.pdf-24-C4orf3
Caption: the pSS group compared with the control group, which are shown in Fig. 1A, **Supplementary Table S1**  Click here for additional data file
Genes (34): LRRC26, TUBB, SNRNP200, SLC25A29, ANKRD28, DCTN6, RSPH9, UBXN7, COPS3, KIAA0319L, RNF135, TBC1D13, NMT2, POLR3H, RPS4X, PLEKHG3, USE1, CIC, NXNL1, CFAP410, C2CD4D, CCT5, KIF23, CLDN23, GNG5, VCP, CACNA1I, SIGLEC10, MYO7B, BAP1, NOD2, DBNDD1, SEMG1, PSMC2

Column: uxad037_suppl_supplementary_table_s1a.pdf-25-TACC3
Caption: the pSS group compared with the control group, which are shown in Fig. 1A, **Supplementary Table S1**  Click here for additional data file
Genes (34): PI3, EPB41, LYRM1, UNC119B, ZNF703, YPEL1, NUDT16L1, OVGP1, COX19, DPP3, ABTB1, RPL8, RPL27A, MDH1, SPATA7, RGS19, CAT, SLC45A4, PPIA, INPP5B, KPNB1, SPATA2, NHERF1, RNF115, FOXO1, PRCC, ALKBH2, SGK1, TSLIG3A, IFT122, SLC24A4, ATG9B, GNAQ, RPS11

Column: uxad037_suppl_supplementary_table_s1a.pdf-26-CASQ1
Caption: the pSS group compared with the control group, which are shown in Fig. 1A, **Supplementary Table S1**  Click here for additional data file
Genes (34): IDO1, SRPK2, KLC1, GJD3, CCDC102A, SNAPC3, BTN2A2, SLC27A5, PI4K2B, IFRD2, RNF220, CCNJL, MAST3, RPF1, SQOR, BUB1, VEGFC, DBP, CAPN3, ABRACL, MYO9A, YTHDF1, CKS2, PTPRN2, N4BP2L2, CST3, C1orf162, SRGAP2B, KCND1, TRIM39, LCOR, ARID1A, HAPSTR1, ZNF671

Column: uxad037_suppl_supplementary_table_s1a.pdf-27-LDLRAP1
Caption: the pSS group compared with the control group, which are shown in Fig. 1A, **Supplementary Table S1**  Click here for additional data file
Genes (33): UTP25, DIAPH2, ARK2C, OSBP, PTGDR, UST, GNL2, TSEN54, TALDO1, ARL3, ESYT2, PAFAH1B1, PABPN1, ABHD14B, ABHD5, TARBP2, ZNF491, HORMAD1, SS18, ASCL2, NTN3, USP7, PCSK5, ATP6V1E2, TGFBR2, TMEM216, CYREN, PRDM2, PPP1CA, ZDHHC6, GLMP, ECRG4, KCNK18

Column: uxad037_suppl_supplementary_table_s1a.pdf-28-LOC93622
Caption: the pSS group compared with the control group, which are shown in Fig. 1A, **Supplementary Table S1**  Click here for additional data file
Genes (35): SFT2D2, MANSC1, AK2, RNASEH2B, PHF2, GTSF1, SHMT2, CD40LG, PRR14, IQCN, DPEP2, CLCN7, MYH9, NOMO1, FKBP14, GLUL, ACTG1, LANCL2, TFCP2L1, PJA1, MS4A6A, HOPX, C10orf105, UBE2Q1, SIAH1, PRR7, PRKAG2, NELL2, ZNF2, UQCRHL, CNN3, SAFB, IRF4, C6orf136, IKZF2

Column: uxad037_suppl_supplementary_table_s1a.pdf-29-HIST1H3A
Caption: the pSS group compared with the control group, which are shown in Fig. 1A, **Supplementary Table S1**  Click here for additional data file
Genes (32): EIF3K, ARSB, BCL2L13, STARD10, RPL18A, MASTL, AUTS2, CBR1, PDGFB, TRAPPC12, ITGA4, SLC25A38, ZNF446, XTBD1, DUSP6, PTCHD4, WDR48, SLC35D4, S1PR4, VOPP1, WIPI2, H2AC1, LNPEP, HDAC1, SLITRK4, AHCYL1, BRD1, TRIP6, SSRP1, RNF44, KCNMB1, PPP2R2D

Column: uxad037_suppl_supplementary_table_s1a.pdf-30-DYRK2
Caption: the pSS group compared with the control group, which are shown in Fig. 1A, **Supplementary Table S1**  Click here for additional data file
Genes (32): ALKBH5, DCANP1, PLAC8, TBP, NME3, TMEM191B, SUPV3L1, CASP7, FBXW11, TNK2, DNMT3B, ATF4, SLC2A5, RSPH14, GADD45G, CNR2, IRF8, HLA-E, ASB1, MCTS1, XKR8, PSMD14, ZNF3, ESYT1, CMTR1, ESPNL, TAF1B, TRMO, RPA2, RPRD2, TIGAR, ITFG1

Column: uxad037_suppl_supplementary_table_s1a.pdf-31-ATF7IP2
Caption: the pSS group compared with the control group, which are shown in Fig. 1A, **Supplementary Table S1**  Click here for additional data file
Genes (27): PIK3CD, IFITM2, LDHA, CDH2, KREMEN2, RGL1, POP4, SLC2A4RG, ADGRE3, CRYGS, ZFAND3, TTC28, NEUROD4, ZNF682, SLC7A6, TKT, DSTYK, GPX6, TCTN3, DDX46, RPS23, ZNF543, SRP19, DEGS1, CDC123, CRY2, CDK13

Column: uxad037_suppl_supplementary_table_s1a.pdf-32-SFTPD
Caption: the pSS group compared with the control group, which are shown in Fig. 1A, **Supplementary Table S1**  Click here for additional data file
Genes (32): TELO2, SFTPC, UBTF, PARD6A, C12orf57, CERS2, LACTB, CENPM, HJURP, GBP3, STRC, NUBP2, P4HB, ZNF552, SFT2D1, CSGALNACT1, EXOSC3, ATP5PB, IQGAP2, RAB22A, NSG1, DNAL4, SLC20A1, PPP4R3A, PCGF5, ZCCHC3, ZMYND15, FUBP1, ZNF574, FNDC11, H2AC18, TCL1B

Column: uxad037_suppl_supplementary_table_s1a.pdf-33-SNTB1
Caption: the pSS group compared with the control group, which are shown in Fig. 1A, **Supplementary Table S1**  Click here for additional data file
Genes (34): QTRT1, SLC27A1, ADAT1, HSP90AA1, ZWINT, CDKN1C, ALDOA, MED16, ABCF2, GASK1B, TRANK1, FCGBP, H2AJ, NDUFB9, ZNF658, WLS, PKD2, KRT10, MMACHC, SPSB1, FEN1, CEP68, RPS13, IFFO2, NLRC3, KLHL3, CASP4, MRPL17, BASP1, QRICH1, ZNG1E, IL13RA1, CYP2J2, FANCI

Column: uxad037_suppl_supplementary_table_s1a.pdf-34-LOC646791
Caption: the pSS group compared with the control group, which are shown in Fig. 1A, **Supplementary Table S1**  Click here for additional data file
Genes (38): TNRC6B, SLC7A7, KIF22, RBBP8, RBFA, PPP1R15A, PPP2R3C, TSEN2, CYB561, PRUNE1, H4C3, LRP8, ELP5, YWHAE, MAP7D1, CTH, ZNF14, PDGFRB, MTHFD1L, NCAPG, AXIN1, C9orf72, ACTMAP, FBXW4, OPRL1, FOXC1, CDH1, SEC24D, DLGAP5, APOL1, HAVCR2, TRIM62, IL2RB, CPNE8, CHMP2A, TYMP, DHRS4, RPL7A

Column: uxad037_suppl_supplementary_table_s1a.pdf-35-LOC641996
Caption: the pSS group compared with the control group, which are shown in Fig. 1A, **Supplementary Table S1**  Click here for additional data file
Genes (31): CYP46A1, TK1, SP140L, CTSH, PECAM1, CERS5, OIP5, MYG1, DNAJC30, CRK, PPTC7, HMCES, IL23A, ZC3H15, LDLR, PLGRKT, THRA, PTCH1, SPINK2, ITCH, H2AC19, IBA57, ARL2BP, AP1G1, SCYL1, RPS19, SLF2, NME1, ELF1, FAN1, WSB1

Column: uxad037_suppl_supplementary_table_s1a.pdf-36-LOC136143
Caption: the pSS group compared with the control group, which are shown in Fig. 1A, **Supplementary Table S1**  Click here for additional data file
Genes (32): SFSWAP, EDC4, TOP1MT, MTF1, TRIM25, DCAKD, GPR183, MKS1, WDFY1, CRLF1, TNFRSF13B, CNST, MAP7D1, NONO, SURF4, SLC6A2, ALG8, ADISSP, KCNH6, UBA3, GHITM, TSHZ1, PCMT1, THAP3, TRABD2A, CXXC5, RTP3, SCN1A, PKP2, POP5, TMEM177, METTL8

Column: uxad037_suppl_supplementary_table_s1a.pdf-37-CLIC5
Caption: the pSS group compared with the control group, which are shown in Fig. 1A, **Supplementary Table S1**  Click here for additional data file
Genes (29): B2M, DIP2C, WDR45B, NUDT18, KLF13, SLC44A2, SDR9C7, SWI5, UPF1, NEIL2, PRDX4, NIPSNAP1, IL16, C9orf85, ZC3H12B, NIBAN1, MPZL3, RTN3, DYNC1I2, RPA3, WIPF2, CD96, UBE2M, P2RY11, KDM5B, LRRC37B, COBLL1, ETV6, RBM14

Column: uxad037_suppl_supplementary_table_s1a.pdf-38-ZNF430
Caption: the pSS group compared with the control group, which are shown in Fig. 1A, **Supplementary Table S1**  Click here for additional data file
Genes (29): CD34, MFGE8, KISS1R, CHRNA4, TRIM26, BRAT1, TMEM171, COCH, ACOX2, AFF1, H4C4, MTA2, FBXO9, TRERF1, PHEX, SUCLA2, COA6, ANXA5, LAMTOR1, PIGM, WDR20, MTSS1, WARS1, ZFYVE9, POU1F1, FH, RNF114, TFRC, KRIT1

Column: uxad037_suppl_supplementary_table_s1a.pdf-39-EIF2B3
Caption: the pSS group compared with the control group, which are shown in Fig. 1A, **Supplementary Table S1**  Click here for additional data file
Genes (26): RGS17, ZBTB5, SHC1, GAMT, GGT7, BTN2A1, HNRNPUL2, RNF175, CRCP, POLR1E, BNIP3, CYCS, PTAFR, SFT2D3, SH2D3A, GPAT4, GNG7, ADA2, GPR101, ELAPOR2, BTG1, LPAR5, ZNF175, FAM241A, REL, DCHS1

Column: uxad037_suppl_supplementary_table_s1a.pdf-40-LOC285053
Caption: the pSS group compared with the control group, which are shown in Fig. 1A, **Supplementary Table S1**  Click here for additional data file
Genes (31): ANGPTL6, RYK, NEDD4L, BEX5, IL22, CCDC136, JAM3, L2HGDH, SAFB2, PRRC2B, MCOLN2, EDARADD, ASPRV1, CLEC4D, TARS1, CALML4, CHFR, PIGF, NAP1L3, GIMAP2, L3HYPDH, MMRN1, CLEC10A, SCARB1, SLC22A17, UBL4A, RRP12, FRG1, EIF5A, JARID2, LOC400499

Column: uxad037_suppl_supplementary_table_s1a.pdf-41-C11orf71
Caption: the pSS group compared with the control group, which are shown in Fig. 1A, **Supplementary Table S1**  Click here for additional data file
Genes (28): VPS37B, SIGLEC5, TCTN3, LTV1, TRIM68, BCAS4, FASTKD5, LDLRAD1, RYBP, FANCE, PAK2, MTHFD2, CMKLR2, ANKRD18A, CCDC17, PHLDA3, ERCC2, TSHB, C5AR2, PHC2, STAT3, MRPL19, TUBB4B, ARNT, DDX17, CDIP1, KCTD10, CNIH4

Column: uxad037_suppl_supplementary_table_s1a.pdf-42-CD320
Caption: the pSS group compared with the control group, which are shown in Fig. 1A, **Supplementary Table S1**  Click here for additional data file
Genes (32): ELP6, TEF, KIAA0040, GM2A, NOD1, MOB1A, KLRF1, CIMAP2, CACNB1, ACOT13, RGS1, CD274, TREM1, CCDC32, TTLL1, CSNK1E, USP9X, SNRNP27, LMNB2, PBX4, DCAF1, EGR2, CACNA1A, MVD, RIPK2, TLL1, EBPL, COPZ1, MCTP1, LAMP1, ZNF81, ABRAXAS1

Column: uxad037_suppl_supplementary_table_s1a.pdf-43-LOC642636
Caption: the pSS group compared with the control group, which are shown in Fig. 1A, **Supplementary Table S1**  Click here for additional data file
Genes (31): ATP6V0D1, ASB3, PAX7, SAT2, RPAP3, CCNP, CLEC4M, DPH7, CNNM4, MPRIP, GOLGA2, NMNAT1, LGALS1, TLE3, EPHB4, SERPINH1, PIK3C3, COPS7B, SUMO1, TFAP2E, MID2, ZNF195, WRAP53, PRC1, KIF5C, DCAF16, CCDC125, RTN4R, STUB1, NAPA, RPL15

Column: uxad037_suppl_supplementary_table_s1a.pdf-44-KIAA0913
Caption: the pSS group compared with the control group, which are shown in Fig. 1A, **Supplementary Table S1**  Click here for additional data file
Genes (28): WFS1, PLEKHB1, ACOX1, CISH, TMC6, WIPF1, MAGT1, IFT172, PEAK3, HNRNPK, ATP6V0E2, CCDC190, MYO18A, ZYG11B, CPNE1, SEC24C, OR11H1, THRAP3, GARRE1, KIAA1328, GUCD1, CSNK2A2, HNRNPA0, PSMF1, MOAP1, CHST10, MT1E, RNF113A

Column: uxad037_suppl_supplementary_table_s1a.pdf-45-HSPA9
Caption: the pSS group compared with the control group, which are shown in Fig. 1A, **Supplementary Table S1**  Click here for additional data file
Genes (28): PRPF8, NSMCE1, NPBWR2, HDHD5, FOXO3, RBM39, MT1H, HLA-DRB3, EEPD1, RAB11FIP1, ENPP3, BLZF1, DHX16, FGF14, DENND4C, MMRN2, TMEM213, MAP1LC3C, PSMG1, TRIM27, NKAP, ERBB2, ARF1, RHOB, NDUFB1, KRCC1, SLC19A1, DECR2

Column: uxad037_suppl_supplementary_table_s1a.pdf-46-COPA
Caption: the pSS group compared with the control group, which are shown in Fig. 1A, **Supplementary Table S1**  Click here for additional data file
Genes (33): RPL13, CYP4F22, ADIPOR2, ATP5F1C, HSPA13, CHD1, H2AC21, PAQR4, NMNAT3, SPOCK2, DNAJC15, RING1, NELFB, TMX4, ARSI, INSIG1, ACSM3, ABHD14A, MRPL15, DTL, CACNA2D2, PDE7A, RNF103, MPST, C1QL2, TPX2, TIMM13, ALDH18A1, HNRNPA1L2, OSCAR, MAGED1, GMEB1, POLR3B

Column: uxad037_suppl_supplementary_table_s1a.pdf-47-CRHR2
Caption: the pSS group compared with the control group, which are shown in Fig. 1A, **Supplementary Table S1**  Click here for additional data file
Genes (31): NRXN2, NRSN1, PIK3R5, PFKP, TCP11L1, ZNF761, KIAA1614, PFKFB3, ZDHHC19, LIX1L, NR2C2AP, LRPPRC, CAV2, TOB1, DNASE2, NDUFV2, ARPP21, ZNF528, GYG1, LONP1, ZNF763, PRMT1, MAEA, GAPT, CHD4, H4C5, GPR141, CAPG, YY1, STARD8, CREB1

Column: uxad037_suppl_supplementary_table_s1a.pdf-48-PRPF19
Caption: the pSS group compared with the control group, which are shown in Fig. 1A, **Supplementary Table S1**  Click here for additional data file
Genes (31): BRD4, SMARCC1, LIN54, FABP5, EIF1, CDK20, KDM3B, SPINT2, TMEM163, SNRPB2, FAM120B, MRPS27, TAF3, MYH15, MAPRE3, NPAT, MUTYH, CYBB, PIP5K1A, ULK1, BCAT2, CPO, TTLL12, WDR83, BHLHA15, PYROXD1, EVA1C, CD300C, INO80D, TRIM65, PSMB3

Column: uxad037_suppl_supplementary_table_s1a.pdf-49-EPHB3
Caption: the pSS group compared with the control group, which are shown in Fig. 1A, **Supplementary Table S1**  Click here for additional data file
Genes (28): WNT7A, PTPN21, FLYWCH1, TLE1, HAVCR1, RBPJ, MUC3A, SERPINB8, LRFN4, TIAM1, SLF2, SERGEF, FAM111A, ODF2, SLC48A1, GNLY, SPON2, XPO1, ATP6V1A, RNPC3, GADL1, ACTA2, C3orf18, ACO1, NIPAL3, SLAIN1, UBAP1, THBS1

Column: uxad037_suppl_supplementary_table_s1a.pdf-50-ANGEL1
Caption: the pSS group compared with the control group, which are shown in Fig. 1A, **Supplementary Table S1**  Click here for additional data file
Genes (28): TEAD2, HNRNPL, OR6C68, GTF2H2, TCEAL2, ZNF766, CACNA1E, CD7, ZNF615, TMEM119, E4F1, PRRT1, DDX42, MATCAP1, SC5D, SAMD8, UROS, MTERF4, DFFB, KCTD17, PACS2, CHRNA3, RGS7, SCD, VAV1, SCO1, BTRC, CLIC4

Column: uxad037_suppl_supplementary_table_s1a.pdf-51-UQCRC2
Caption: the pSS group compared with the control group, which are shown in Fig. 1A, **Supplementary Table S1**  Click here for additional data file
Genes (27): LSM6, TTYH3, UBA3, NAIP, NHSL2, BAD, ULBP1, EED, FLYWCH2, PLA2G15, AZI2, CDC42EP4, VKORC1, ARHGAP10, ETS1, PYCR2, LYPLA2, NADK, AGBL5, STXBP5, SLC29A4, DMAP1, MFSD2B, RPE, PLXDC1, CLEC4E, DAB2

Column: uxad037_suppl_supplementary_table_s1a.pdf-52-ARHGEF1
Caption: the pSS group compared with the control group, which are shown in Fig. 1A, **Supplementary Table S1**  Click here for additional data file
Genes (28): NCAM1, SLC20A2, CAMK2G, TMEFF1, NUP98, DNAJC3, BAK1, PPP4R2, SNTB2, FAM209A, PSMA4, MYRF, TCF25, ANKRD55, CTDNEP1, CXCR2, TP53I3, IKZF4, PSMB9, ZNF419, ARMCX6, TIPRL, NUP210, TNFRSF21, CD160, C3orf38, APOBEC3H, VIPR1

Column: uxad037_suppl_supplementary_table_s1a.pdf-53-RNF190
Caption: the pSS group compared with the control group, which are shown in Fig. 1A, **Supplementary Table S1**  Click here for additional data file
Genes (24): KDM2A, BPTF, KRT73, POR, OR4C11, NCOA5, BIN2, FGFRL1, SSBP3, SPG21, DUS1L, ZNF486, CELA1, PIGN, EDAR, SEMA4C, EFCAB11, MRPS7, ARFIP1, RNPS1, FCN1, LIG1, KLHL14, TCEAL9

Column: uxad037_suppl_supplementary_table_s1a.pdf-54-C2orf69
Caption: the pSS group compared with the control group, which are shown in Fig. 1A, **Supplementary Table S1**  Click here for additional data file
Genes (25): FBXL12, EFNA1, ZNF662, GPR42, INF2, MRPL42, CDK14, NOTCH4, P3H4, XRCC6, LRR1, PSTPIP1, SPMIP6, ZNF540, ATP6V1C1, ZNF664, FSAF1, LRSAM1, R3HCC1L, QDPR, DCLK3, LSM14A, CSRNP1, WDR89, MOGS

Column: uxad037_suppl_supplementary_table_s1a.pdf-55-LOC728503
Caption: the pSS group compared with the control group, which are shown in Fig. 1A, **Supplementary Table S1**  Click here for additional data file
Genes (27): WIZ, GCDH, RMP64, RAB40A, KYAT1, ADORA2A, DOK7, GPBP1, UBN2, SUMF1, KRABD5, ATP6V0E1, SLC22A5, GNB1L, WDR33, ANAPC16, FANCD2, PDE1B, SYBU, MTRFR, ZAP70, TRDN, FOXO3B, BLOC1S4, LYPD6B, U2AF1, CORO1C

Column: uxad037_suppl_supplementary_table_s1a.pdf-56-OR2S2
Caption: the pSS group compared with the control group, which are shown in Fig. 1A, **Supplementary Table S1**  Click here for additional data file
Genes (30): MINPP1, LRTOMT, S1PR5, QPRT, WFDC10B, SLC44A4, PEX13, GSTO1, GOLM1, CEP41, EGLN1, VIPR2, TEPSIN, MAP3K5, COPS5, UQCR11, MESP1, NUDT11, DAP3, CNNM3, MRPL50, STX5, BIRC5, ECE2, ST3GAL3, SLU7, ASCC3, MRAS, SRXN1, AKAP8L

Column: uxad037_suppl_supplementary_table_s1a.pdf-57-CA5B
Caption: the pSS group compared with the control group, which are shown in Fig. 1A, **Supplementary Table S1**  Click here for additional data file
Genes (34): GPAA1, MITD1, TIMCC, GTF2H4, AGAP2, RPL35A, VCAM1, ARHGEF11, TOX2, STK17B, ARHGAP19, ZNF385A, SUN2, ADAMTS1, VPS9D1, CDKN2D, SSH1, ZBED1, TBC1D8, CLK3, COL9A2, IL1R2, CCNI, MMS19, NUMA1, TRMT6, ZFR2, SLC17A7, TANC2, CYFIP2, TGOLN2, SETX, RPL36, JOSD1

Column: uxad037_suppl_supplementary_table_s1a.pdf-58-CCNA1
Caption: the pSS group compared with the control group, which are shown in Fig. 1A, **Supplementary Table S1**  Click here for additional data file
Genes (32): DLD, BRICD5, HSPE1, ZFHX4, RNF41, JADE1, PGAM2, RAB7A, SPINK9, RPA4, SHE, PDZK1IP1, CERS4, NPLOC4, L1TD1, PXK, NUTF2, SPIDR, SLC13A3, PIEZO2, ENY2, BET1L, INTS5, UVRAG, FGFBP3, H2AC7, KIR2DS1, ILKAP, UBE4A, EXD2, MTNAP1, IL10

Column: uxad037_suppl_supplementary_table_s1a.pdf-59-LOC392583
Caption: the pSS group compared with the control group, which are shown in Fig. 1A, **Supplementary Table S1**  Click here for additional data file
Genes (32): RTRAF, SNRNP35, LRRFIP1, ZNF200, ALKBH4, CD27, RAB11FIP5, TMEM107, VPS35, TMEM270, ITPKB, TVP23B, ETS2, TRMT2B, PTDSS1, PQBP1, ANXA2R, UHRF2, C2orf68, COL25A1, NIPSNAP3A, MORC2, ABI3, LGSN, IL7R, WNT2B, SHKBP1, GSK3A, GPD1L, FGF19, TPST2, YRDC

Column: uxad037_suppl_supplementary_table_s1a.pdf-60-C3orf16
Caption: the pSS group compared with the control group, which are shown in Fig. 1A, **Supplementary Table S1**  Click here for additional data file
Genes (31): CCDC3, SMCHD1, TIGD5, MRPS30, DHX40, ARK2N, PPP1R2, NDUFA9, OR52L1, KLK13, RNASEK, NEDD9, FTL, PPP2R5C, LY9, WDR37, NFU1, MTRF1L, DSC3, ZFP14, MRPS16, ARHGAP9, NBPF3, ME2, AKR7A3, ABLIM1, GRHPR, SALL2, XYLT2, CYTH4, ABHD16A

Column: uxad037_suppl_supplementary_table_s1a.pdf-61-OR2W1
Caption: the pSS group compared with the control group, which are shown in Fig. 1A, **Supplementary Table S1**  Click here for additional data file
Genes (27): HNRNPH3, WNT1, DDR2, TBC1D24, NLRP7, HACL2, NDST2, NDUFAB1, KDM1B, WDR12, ITGAX, CFAP20, ZFP92, SREK1IP1, UHMK1, TENT5D, SYT12, ZBTB20, RPSA, EIF3G, CEP55, TXNL1, SP1, VPS37A, CACNG1, UROD, H3C7

Column: uxad037_suppl_supplementary_table_s1a.pdf-62-DHX33
Caption: the pSS group compared with the control group, which are shown in Fig. 1A, **Supplementary Table S1**  Click here for additional data file
Genes (32): CDK2, APTX, SLC7A1, DHX32, ARHGAP27, METTL25B, MRPL51, PTP4A3, TRIM8, WASF2, BABAM1, BRD10, APOC1, HLA-A, MICAL2, TRAF7, YIPF4, INTS10, HNRNPDL, CKAP2L, SNURF, ELL3, PRKCA, ZC3HC1, TMEM167A, NOA1, NHLRC2, ABHD18, SH2D1B, MLH1, GPM6B, DDX20

Column: uxad037_suppl_supplementary_table_s1a.pdf-63-NEO1
Caption: the pSS group compared with the control group, which are shown in Fig. 1A, **Supplementary Table S1**  Click here for additional data file
Genes (29): AKR7A2, BTBD7, RAVER2, SRSF10, AP2M1, NFIC, PDZD8, HSPBAP1, SLC38A1, BTG2, ARHGAP1, SEMA4F, HGD, PHF10, ACTR1B, ANKRD11, CCT3, TJP3, MOGAT3, COMMD10, STAP1, PATJ, UTP3, COQ10A, USH1C, SERPINB2, BMPR2, LRBA, SNX2

Column: uxad037_suppl_supplementary_table_s1a.pdf-64-LOC652322
Caption: the pSS group compared with the control group, which are shown in Fig. 1A, **Supplementary Table S1**  Click here for additional data file
Genes (30): CCDC125, RALY, ADCK2, OSGEP, ZNF564, FUCA2, AXL, FAM120AOS, MNT, FAM107B, SIX3, POLR3E, CCT7, STAB1, SEC61A1, XRCC2, SLC43A3, DUSP14, GGPS1, EID2B, MZF1, TMEM115, CHRNB1, BCAS2, HSPA4, GRM8, RDH16, PSMA5, CYP4F8, FHIP1B

Column: uxad037_suppl_supplementary_table_s1a.pdf-65-LOC642111
Caption: the pSS group compared with the control group, which are shown in Fig. 1A, **Supplementary Table S1**  Click here for additional data file
Genes (28): RIPK4, GATA4, CCDC92, PRR11, CALM2, EMB, RMND1, C1orf185, PSMA1, HDIP1, PLAAT3, NREP, MED29, MIA2, GPATCH2, MED25, MICOS10, THOC7, RSPRY1, LAS1L, RNF38, TMEM129, TTL, AMY2A, KRT12, BIRC2, SUMO4, SGSM2

Column: uxad037_suppl_supplementary_table_s1a.pdf-66-IGFBP4
Caption: the pSS group compared with the control group, which are shown in Fig. 1A, **Supplementary Table S1**  Click here for additional data file
Genes (27): SIPA1, MAGEH1, DNAJB6, AURKB, CCR10, EXOC1, COL23A1, MLIP, SNRPC, CDON, OR4F17, GPR155, KLHL28, MCM10, ERAP2, EIF4E3, RPN2, SLF1, RBBP8NL, MYL6B, F11, ICE1, PNRC1, AKAP8, HTR2C, KRT1, ATP5MC2

Column: uxad037_suppl_supplementary_table_s1a.pdf-67-RIN1
Caption: the pSS group compared with the control group, which are shown in Fig. 1A, **Supplementary Table S1**  Click here for additional data file
Genes (29): MTRF1, PRSS35, CCNJ, MSANTD2, DDX28, DENND11, BCORL1, GRHL2, ZSCAN20, DMXL1, COP1, VOPP1, RBMS1, FBXO32, TMEM147, OR5M9, MMAB, AK3, BCL10, JAKMIP2, AFG3L2, MYO18A, ACBD6, DTWD2, SOFU1, CSNK2B, CNOT6, CD80, REEP6

Column: uxad037_suppl_supplementary_table_s1a.pdf-68-UBTD1
Caption: the pSS group compared with the control group, which are shown in Fig. 1A, **Supplementary Table S1**  Click here for additional data file
Genes (31): MAP2K2, MMS19, TRIM66, GPR21, DPCD, BMS1, U2AF1L4, DMC1, CORO2B, SLIRP, SLC9A9, POM121C, THAP10, PSMB8, TAF15, CWC27, CNOT12, BAZ1B, DHX9, ZBTB18, TICAM2, MICU2, MPC2, DOLPP1, OSBP2, PANK4, SPSB3, NXPE3, TAF9, DIP2B, TUFM

Column: uxad037_suppl_supplementary_table_s1a.pdf-69-USP34
Caption: the pSS group compared with the control group, which are shown in Fig. 1A, **Supplementary Table S1**  Click here for additional data file
Genes (31): GMCL1, LRRC8A, BCLAF3, SUPT16H, MLX, SOX13, MND1, KRTAP10-11, RRP1B, TEX11, IGBP1, LONP2, GZMM, RCAN2, ATP6V0B, LRRN3, PIP4K2A, SETD3, DHRS1, SGSM3, CCAR2, SLC16A4, PRR3, PEPD, ARHGAP26, DNASE1L1, HAUS3, VAT1, JAKMIP3, UQCC2, UBE2E1

Column: uxad037_suppl_supplementary_table_s1a.pdf-70-LOC440487
Caption: the pSS group compared with the control group, which are shown in Fig. 1A, **Supplementary Table S1**  Click here for additional data file
Genes (32): RBM45, CALHM1, CBX7, TM6SF2, OCIAD1, EMD, GATA2, DUSP16, TIMM22, PELI3, BRD3OS, CDR2L, MED26, VMA12, BZW2, LSM4, CLTB, DNAJC1, C11orf91, STIP1, HABP4, NAPG, INKA2, MT1F, TGIF2, RAB3IP, ALX3, ANAPC15, PNKD, SSR2, MXD4, SLC25A23

Column: uxad037_suppl_supplementary_table_s1a.pdf-71-LOC100134047
Caption: the pSS group compared with the control group, which are shown in Fig. 1A, **Supplementary Table S1**  Click here for additional data file
Genes (28): SNRPD3, HEATR5A, POFUT2, TECR, FAXDC2, PCSK7, MAP3K3, PGR, FAM171A1, CGAS, PSMD10, UQCC1, CNOT3, OR9Q1, CEBPB, HMG20A, PDZD11, RAB3B, POLE3, IGSF9B, RNASET2, SIRT7, LLPH, ZBTB25, SCYL3, SEMA4D, FREM2, NAMPT

Column: uxad037_suppl_supplementary_table_s1a.pdf-72-LASP1
Caption: the pSS group compared with the control group, which are shown in Fig. 1A, **Supplementary Table S1**  Click here for additional data file
Genes (24): TMEM132B, MTERF3, ZIC5, PKIA, RTF2, CROCC, TMEM17, BICRAL, MOSPD1, SCGB1C1, NEURL4, RLF, DCLK1, CSTA, SURF1, TRMT10C, LAIR2, WDR73, TRIM9, PPP1R18, ATP13A1, PDK4, LZIC, RAX2

Column: uxad037_suppl_supplementary_table_s1a.pdf-73-RERG
Caption: the pSS group compared with the control group, which are shown in Fig. 1A, **Supplementary Table S1**  Click here for additional data file
Genes (29): NBEAL2, ZEB2, PDP2, DUSP3, ZIM3, AQP11, SORT1, SMPD1, ZNF385B, HS1BP3, HEXB, NLRP8, ATP2B4, LILRB1, NSL1, TRIM47, HFE, MTARC2, SECISBP2, MYRFL, PINK1, PLRG1, MBD4, DIS3L2, GNGT2, P2RY14, C1QA, RBM4, RUNX1

Column: uxad037_suppl_supplementary_table_s1a.pdf-74-LOC100133185
Caption: the pSS group compared with the control group, which are shown in Fig. 1A, **Supplementary Table S1**  Click here for additional data file
Genes (30): NGFR, CES1, LYST, VMP1, RAB11B, MTF2, ACTR3B, ALDH9A1, HEATR5B, CHST2, PRELID1, RECQL, LNPK, ZCCHC9, PRR19, DLK1, WNT10B, MEOX1, ZNF738, P3H2, RAPGEF5, TIMELESS, SPATA33, MTX2, DBX1, GLRX3, LAPTM4A, CCDC69, MMADHC, HFM1

Column: uxad037_suppl_supplementary_table_s1a.pdf-75-GIMAP8
Caption: the pSS group compared with the control group, which are shown in Fig. 1A, **Supplementary Table S1**  Click here for additional data file
Genes (30): SMIM7, LBH, COX17, KPNA4, RABAC1, ENOX1, FAM222B, CD164, NUCB2, PFDN1, NBPF8, TRIM32, GOSR2, HOXC8, GNS, KRT72, FKTN, H2AC20, VCAN, ACE2, AKAP3, TRIM28, NDEL1, KRTAP21-1, COL4A6, CIROZ, IL27RA, NCOR1, SLC27A4, NEK2
